Paper: PMC5670244 (part 3 of 24)
Source: Rummagene, which extracts columns of genes from supplementary tables. Genes are given as human symbols even where the study used another organism, and not in the table's order.

Column: 41598_2017_15221_MOESM6_ESM.xlsx-GlattOut-Unnamed_35
Caption: The constructed network contained 21**5**  Supplementary Table 5
Genes (2108): RAI1 FASTKD3 UBN1 CYP4V2 PHC2 EXOSC9 SPOCK2 TOMM20 DGAT2 NDUFS5 MRPL13 PPIA CYRIA TGFBR3 HSBP1 IL21R LYSMD3 XPO1 FNBP4 ZMYND11 R3HDM4 POLR3GL TXN2 ERMAP TMEM50B LRRC57 NUDT15 WDR26 RTP4 MRPS5 ELL RAD51C KLC1 RNF44 MAP3K14 DCP2 MTMR9 SH3RF1 WAS PTPN23 IL1R1 TUG1 FAM120A DECR1 IL2RB TRIM44 LTBP1 DDX42 CTLA4 POLR2J SPAST BACH1 PJA2 LAMP2 SMC2 RER1 TIMM50 SPN LTBR IP6K1 ECE1 HIRA WDR31 FRAT2 BAZ1B HGS EIF2S1 RPL36A WIZ PSMB1 MRPS28 ZFAND5 NOL11 SUN2 SPATA2L SHOC2 ZNF516 KIAA0319L GRINA KDM4A LSM10 PLPPR2 LRFN1 DNM2 UXT TRPC4AP POLR3E TUFM RARA CCDC191 SPOPL MYO9A SETD1A EHMT2 RGL2 THAP3 RNASE3 ERGIC1 RXRB PPP4R2 RALGDS STAT6 SNRPA1 TFE3 MTRF1 LRWD1 OFD1 EEFSEC PDP2 CCAR2 MEF2D SLC16A3 MTMR3 ZC3H18 DOLPP1 TRIOBP MAPK14 GSTK1 ZNF7 FKBP9 HMGB3 SNX13 C19orf12 PPT2 LCK ZIK1 CCNC MRPL16 GTF3C3 SNRNP27 ZBTB5 IMPDH2 GAB2 PHF2 PPCDC RPL37A NECTIN1 ETS1 RNF40 ATP5MK CAPZA1 DPYD NR3C2 DBF4 LSM12 FAM53C EIF3A PAFAH2 C3orf62 SLC12A6 RUFY3 NXT2 MPI ZNF419 UBE2B DHRS7 MBD6 MYL12A GSPT1 SRRM2 DAZAP2 DRC9 NDUFB10 LUZP1 JUNB MICAL1 DENND11 IMMT STX12 NFE2 ABRAXAS1 PDCD11 ZNF593 SRSF10 PNMA3 ZNF22 RFLNB MBTPS2 MLH1 TMEM220 SLC71A1 SIDT1 TDRD7 SOD2 ATP6V1B2 JUND LBR NDUFA12 API5 IDS PPP1R12A KCNJ15 GORASP2 EP300 PTPRC PPP1R15B ENOX2 GPR160 LBH LMBRD2 RAN NR3C1 PIP4K2A CYB5B CHD1L CNN2 EIF2AK3 RAB1B RNF24 RBMS1 RAP2A TBCD PIGH SIN3A IL27RA DDX18 OGA TMEM219 ZNF200 MRPL9 TMEM192 GHRL NDUFC2 NUP188 BMP2K MGA NRAS IKBKE TBC1D4 TYMS LIPT1 MSN ZNF622 MAP3K11 FAHD2A QTMAN COX7C MZT2B C18orf32 TIAM1 TRIM22 PSMB7 DEPDC5 FBN2 DNAJB4 TMPPE PIP4P2 PLBD2 SSR1 GZMA NIN TRAT1 IKZF4 DCP1B URM1 BRIX1 CD28 FXR2 PDPK1 PGK1 SCFD2 MMACHC ARHGAP27 NDEL1 VCAN PPIE CDKAL1 BPNT2 LATS2 RHBDF2 PLB1 NRIP1 BEST1 BCL6 SHTN1 RAD50 BLMH RXRA CTNND1 CSTF2 MLLT6 DHX30 SP100 PTOV1 EI24 ZNF181 ZFAND6 LRFN3 SNAPC3 PIGB OPLAH UBR5 PTPN18 CD93 LPXN CARNS1 CIAO3 TTC7A CCDC30 PELI3 TCEAL4 HGH1 C5orf63 ZAP70 MYCL ZNF140 ME2 RCN2 PREX1 STK25 TMEM18 KLF2 CHKA KLF12 REXO2 ZNF804A USP9X HBS1L UFM1 PIGX TAGLN2 LDAH NUP88 NUCLEOLIN IFNGR1 ZNF322 TRADD TMEM229B TRNAU1AP UBE2L3 SPINT2 MED18 NBR1 DCUN1D1 RNF13 EPHB1 PPP1R12C ARID3B HSPA1A CDK19 TMEM71 KCNJ2 KPNB1 GLT1D1 PFKFB4 GOLGA4 ZNF280D TMC8 ZNF649 LRP3 DNAJC3 C5AR1 PXN ZNF641 PRDX1 STAM2 JMJD1C RBM33 EPS15 PDCD1 PEAK3 GGA3 GIMAP7 ORC3 NFS1 DAPK3 LMAN2 PLA2G6 DHTKD1 N4BP2L2 PYHIN1 NUP214 CEP63 ZSWIM6 ATP6V0B RNF111 PLPP6 DYNC2H1 RAB21 TMEM267 BIN1 ZCCHC14 RP2 ZNF707 HBP1 TRAF5 HSD3B7 CTSS LRPPRC LIN52 BNIP3L TBC1D14 RTN3 ITSN2 TRIM23 FLII VARS1 METTL18 HEBP2 MGLL TOPBP1 E2F3 TM9SF2 CYRIB NCAM1 ATG16L2 B4GALT1 CD55 HIF1AN MAML1 TNFSF13B NDUFV1 ZNF248 RAB1A PYCARD STXBP4 RNF6 MCM3 FBXW8 SMNDC1 RPL7A OSBPL11 PLP2 ZCCHC9 KMT2C RAD18 GNB2 CEP89 CD2 ZBTB1 TMEM81 UROS RANBP10 CD63 LPAR2 PCGF6 SLC43A2 DDX10 NFAM1 CDC34 RABEP2 PRICKLE3 OSTC MED15 SBNO1 UBE2D2 PLSCR3 TMF1 WDTC1 TRIP6 HNRNPK NAA15 ZNF33A RNF145 PCBP1 KIF13A UBAP1 RHOC UQCRH MEGF9 ZFP62 YTHDC1 ITM2A EIF4E3 SCCPDH ZYX CCDC51 INTS2 SEC22A CHMP2A FANCF WARS1 SEMA4B SYTL1 UBE4B LCLAT1 POLR2B MAP3K2 TMEM102 PEX3 RTN4 DDX6 PCDH9 XPO4 CDIN1 SLC25A6 PIK3CD FNIP1 DCAF1 DPY19L4 ARPC4 TAF7 TCL1A RASSF3 LRRN1 ZBTB39 MOB3B GXYLT1 KMT5B PPM1A PRF1 RETREG2 NCBP2 GABPB1 PLXND1 IL23A MFN1 SLC6A6 PCNP RPL15 TRIM16 PSMB8 TLR1 HPS6 SCYL1 EIF3D RNF19A CAPZA2 HELQ S1PR1 RFNG FASLG NOS3 OSGEP SRSF6 ATP6V1H LILRB4 MED25 RPL3 NHLRC2 MYO1F DRC2 DNAJB6 CHCHD5 MTMR10 RASGRP1 RASSF5 CUL3 TMEM184C DOP1A SDC2 SRSF8 DYRK1A PTPRJ SHPRH BCKDK SNTB1 LRBA TUBB1 PPM1M SLC31A1 NRBF2 GSR PPP6R3 GNAZ NAB1 SULT1B1 PRMT5 TOP3B NUP98 TMEM214 PDIA3 TMEM115 NTAQ1 GATA3 KLF16 RBM28 RHBDD1 RGS2 HEATR5A CYFIP1 FCGR2A INTS9 STRBP RAB11B TIMP2 TOMM70 ARAP1 THOC7 PSMG2 RB1 CAB39 TBC1D8B PANX2 TMUB2 SMARCAD1 ITPRIPL1 PDLIM7 IMPACT RSL1D1 PLA2G12A MFSD8 SUSD6 TAF1D WASHC4 GTF2F1 KIAA1191 STXBP3 NUMA1 SSR3 FEM1C KLHL8 PHIP RPS27A RPL27A TRIP12 MME LGR6 ORAI1 MRPL23 NKG7 RAB31 DCAF12 DYRK2 CDKL5 SEC11C MTREX CHIC1 GSK3B PTPN6 HAL MAP1S SLC29A1 MAU2 PADI4 VCPIP1 TP53I13 GLRX3 ICAM3 PSMC6 EIF1B ITCH EPN2 HSPA6 PDCD10 NIBAN3 IL1B RARG NADK RAB5A CEP95 HNRNPH1 TES CCDC159 CYTH2 TAGAP RAF1 MTAP RMND1 ARRB2 RLF GLIPR2 NAT10 PABIR3 LONRF1 DERL2 GRIPAP1 SLC1A5 SBNO2 SEL1L3 ZNF746 PRPF39 DMXL2 RELT FCER2 RBMX2 NDUFB4 UXS1 UBXN2B EIF4E2 WDR33 NPL HLCS TRAPPC12 MARF1 CAPRIN2 CREB1 OSER1 ELF4 MRPL4 COP1 MAP3K12 MOB3A CTSO NKRF LRRC4 HEATR1 SNRPN UHMK1 TADA1 SOD1 TRIM25 FCGRT NSA2 FKBP1A STXBP5 SPAG9 YPEL5 RXYLT1 S100A10 RBM19 ZBED5 GRAMD1C PEX13 RINT1 PSMD4 HMG20B ZBP1 MYL12B PPP1R16B IL17RA FBRS DHPS RANGAP1 SLC39A9 TAF3 CRTC3 UBXN7 SIRPA MXD3 PRPF38B PAK2 CMPK1 SLC67A1 FAABTP REPS2 MED22 CHMP1B PPP4C SIGLEC9 ESYT1 KMT2E CDK5RAP1 NKAP PTAFR JADE2 OSGIN1 NOP16 EFHD2 DDX3X TNS1 PIGN STK39 PSMC2 NPEPL1 PFKL RAB34 OXA1L RIT1 SEC13 PPP1R26 MRPS23 GNPDA2 NR1H2 DNAJC2 ZBTB47 PNRC2 MPV17 PCM1 PCCB TP53INP1 CERT1 HINT3 HCAR2 NLRC3 SCRN1 IFNAR1 UCHL3 RHOH ZNF791 ING3 SOCS5 UGP2 MKNK2 TLE4 HACL2 PTPN4 CSTPP1 MTX2 SHISA5 ZNF281 RAB24 EBF1 KDELR1 KLHL9 DHRS7B RPS13 KDM6B TYK2 PDIA4 PPCS PPP1CA ZFYVE16 CYB5A CNPY3 INKA2 CYTIP DOCK2 MRFAP1L1 FNBP1 PTDSS1 HCST GOT2 SDHAF2 DOCK9 KMT2A KDM5C CNKSR2 VPS36 ZNF383 STX11 CANT1 PRKCH NCKAP1L SLC7A7 ZBTB42 GNS PPAT CRK PTPMT1 TNFSF10 DOCK8 COMMD7 ZNF737 HEXB C18orf54 PRSS23 ZHX1 GCLC NEK3 PLAUR ELMOD2 ZDHHC7 PMPCA MXD1 POLR1A TMEM147 NUP107 TGFBR2 SMIM19 SPICE1 OPTN NME3 GDI1 TBC1D23 LRRC41 BIN3 DPH2 DIP2B RAB5C TMEM167A TEFM ZFYVE26 PHC1 ROCK1 TSPAN13 PSMA5 PINK1 SLC19A1 ATXN7L3B EIF2B1 CSNK1G2 SGSM1 KCNG1 CEP19 UBN2 SLC25A36 RNF149 FCMR KDM2B OXER1 JHY S100A9 USP28 DGCR2 FANCM DUS1L RABIF MLX NCOA1 POLR3D MMP19 RAB35 SBDS FKBP8 SNRPE VTA1 POLD4 CTNNA1 ZNF337 MCCC1 PPP2R2D SCLT1 ZNF146 PRKCQ ITGAM LYRM2 WBP2 RPS19 CHCHD7 TBL1X TSEN54 FHOD1 BCL2A1 RANBP3 ABHD17A SLCO3A1 PPP1R18 CMTM2 GET1 SELPLG RPS12 PRKACB MAPKAPK2 SAMD8 CORO1C TM9SF4 PKN2 SPARC SAMD9 RPS29 N4BP1 EIF4A2 MRPL43 ZNF24 NRBP1 PRKD3 TM9SF3 B3GNT8 DET1 ATR NDST1 EMG1 OAS2 STARD4 SLC23A2 C12orf57 QPCT NPC2 SNX1 ICE2 KPNA2 FBLN2 TMCC3 PDP1 PPM1G IFRD1 IBTK THAP8 NUBP2 CHCHD3 SLC1A4 KIAA0232 ZNF711 RTN1 RCOR1 SMARCB1 VAMP3 SLC11A1 GPBP1L1 PAIP2 MRPS12 DVL3 GNAQ RRP1B PLK4 EIF5A2 MYO9B PTEN MAP2K3 STAG2 GADD45B NAIF1 CXCR1 PAFAH1B1 SUMO2 WDPCP PPTC7 ETFRF1 PPP6R2 BROX ZNF780A EPS15L1 CBLB ST3GAL6 SPATA13 BMX TET2 NOTCH1 ZBTB4 PRRC2A PIGA SNCA HNRNPAB TRPM6 ORC4 COQ9 COX18 ARMC1 CCDC91 TREML1 TNFRSF17 XPC SRSF3 RASGRP2 RPS5 MAST3 DCTN4 NDUFS7 RCC2 LPGAT1 USP36 LYPLA1 DISP1 PLEKHO2 NQO2 DENND5A HNRNPA1 NKAPD1 GOT1 YIPF3 CYCS KCTD9 TM6SF1 VSIR DCAF13 RUVBL2 DDX56 HSPA9 PDZK1IP1 NOP2 S1PR4 ZCCHC10 PNRC1 XPR1 ZNF549 EIF2A IDH2 RPL23 MED12 HSD17B11 PRR14 GPALPP1 NOL8 LARP7 CD53 LINGO3 HACD3 DCTD FEZ2 DYSF UPF1 POFUT4 SQLE GNA13 MBNL3 LSM7 LSP1 METTL2A TOP1 MACROH2A1 BCL3 GOPC ZNF518A HLX RPL18A CSPP1 UNC119 RPUSD1 ZNF654 SNAPIN CRTC2 SPSB3 SMAP2 LRP10 VBP1 PAQR6 GPS1 TKT PEX1 ZNF318 SHISAL2A PSMD7 TRAK1 TIMM9 RLIM PTGDR2 SOS1 YARS1 CASK RPSA SRCAP SMYD5 RAB27A STX5 SND1 UCHL5 GPR183 MRS2 EIF3I FLVCR2 STK38L UBR4 XKR8 TMX3 VASP TALDO1 FOXJ2 GTF2IRD2B RBM42 TTC14 SASH1 MRPL1 VAPB IGF2R KIF20B ZNF512 PRR14L RB1CC1 G3BP1 ZMYM4 NLRP12 TOR1AIP2 SFXN3 SH3GL1 CUX1 SLC43A3 PIK3CG NUP205 PDE6B HSPBAP1 MYNN TTC1 PPP3CC KCTD12 IFT46 DNTTIP1 PAPOLG PRKAR1A TNK1 XK NFATC1 SH3BP5L USP47 PRMT2 SORL1 SFMBT2 CHMP2B CYP20A1 CLIP4 SSH2 GMFB QKI TENT2 TANK SIRAL1 PPP2R2B KARS1 PAQR7 MOB1A ITGB1BP1 SRP54 CPLANE1 PRKAB2 SPOP MAPKAP1 FHIP2B UBQLN2 CREBBP ZNF296 TMEM140 RPS14 GCN1 MAN2B2 PELI2 TOP2A TKTL1 PLBD1 EXOC1 SLC2A6 TMBIM1 IST1 TAOK1 ZNF510 PDHB SNRPF GMPR METTL2B DROSHA KRI1 PRELID3B KLF6 F5 RPS7 SFXN1 RANBP9 TAX1BP1 PIGP PLXNB2 PDCL3 STRAP GPR34 MIX23 PLEKHF2 PPP1CB DGKH SLC35B3 RBBP4 TPM1 LILRA1 PDE8A FTL TRIT1 YTHDC2 DRG2 WDR76 YPEL1 TBL2 FKBP2 PCMT1 CETN3 POLK ZER1 THNSL1 RPL18 PDE4D SIK3 SEC11A TMED7 SUV39H1 TCHP PYGL RPL5 RPL34 THAP1 MXD4 NPM1 RSRC2 DNAAF10 PSME1 FKBP15 TBC1D1 MANBA SECISBP2L CENPH CMTM1 BBS12 CAND1 FTSJ1 R3HDM1 NIPSNAP2 CYB5R4 SLC38A1 ATP6V0D1 CR2 HMGCS1 ANTXR2 KNOP1 ENO3 ELOVL1 RASGRP4 ZNF777 PGRMC1 CDC50A TMEM184B GRB2 KIF21A RAB3D OSBPL2 JAKMIP2 METTL3 GLA CPEB4 PRSS33 MEFV GAPDH PGS1 PCNX2 FLOT2 MAPKBP1 ZNF175 TMEM126B CMTM6 PID1 TOR1A ZNF91 SP110 TCF25 NMD3 PTCH1 RPS27 FOXK2 PACSIN2 BLTP3B WBP4 GRAP CAMK2G BTNL8 NOP58 MYCBP2 MINDY1 MRPS34 IARS1 CXXC5 HNRNPA1L2 LYSMD4 TNKS2 TMLHE ATG7 TSPYL2 CREB3L4 FLT3LG RASGRF2 RPLP1 FRMD4B UBAC1 PHF20L1 DRG1 TCEA2 MAP1LC3B2 ARPC3 WDR3 MSL1 TIGD1 CNOT8 PHF21A TBX21 CDC42EP2 WDR5B KLHL2 RPS21 EEF2K RPL11 SNX3 WDR82 ELF2 DTWD1 MAP2K4 NLRC4 UBA7 GTPBP1 STARD7 NDFIP1 SCYL2 LETM1 STX3 HNMT FARS2 TMEM59 TUT4 BASP1 GRAMD1A MED13L PHB1 CHUK EML4 SMG9 NBEAL2 RUVBL1 FGD3 ZCCHC17 NAE1 PKD1 EEPD1 INO80 ARL11 RPAP1 C17orf75 CHIC2 NSD3 ZNF586 MTERF4 DYRK4 SFXN5 RGS14 SLC2A3 VNN1 TRAPPC5 LOXHD1 VDR DNM1L RNF38 HK2 RBAK TMEM109 CLMN MIER1 THOC1 CTDSP2 CIZ1 GGA2 MMUT NHSL2 STXBP2 KIF18B EXOC8 IMPDH1 REEP5 B9D2 FAM91A1 SIGLEC5 E2F6 MKRN1 ELOA SASH3 CALCOCO1 ENTPD1 DOK1 DPEP2 SEC14L1 FFAR2 ZNF397 PRPF40A RGS19 RRAGD RIOX1 EVL USP1 RPL24 VPS45 TERF1 NUP43 CYP2R1 TOR1AIP1 FASTKD4 SUZ12 TBC1D12 SLC9D1 NCBP1 POLR2M RBMX SH2D1B KIN BBC3 METTL17 THRAP3 NACC1 UBASH3A MTCH1 CARNMT1 OPA3 ZNF34 SDCBP CBL HAGH NBAS METTL16 RASGEF1B VIM OSTF1 TFDP1 G3BP2 ZNF324 PILRA UGCG SIPA1 TBC1D10C CARD8 THUMPD1 SIRT1 H1-2 NONO HNRNPDL GDE1 GIT2 ZNF319 GTF3A PIGW MED31 COPB2 SKP2 TLK1 PRR12 BRCA1 NOL6 MOGS FCHSD2 RASSF2 IQSEC1 TNFRSF25 NAGA RANBP6 TFEC MS4A1 IWS1 HYCC2 SYF2 SH2D1A XRN1 PLXNA3 ETS2 PELI1 LMAN1 KRIT1 TTPAL TCERG1 NLRP1 CEACAM4 RPL36 MTRES1 VCP VPS41 FCHSD1 GPR108 BRWD3 RPRD1B NCF2 CXCR2 TLR4 ARMCX5 UBE2N SAMHD1 UNC13D PPP1R3B RPL13 DDX59 MRPL28 TMEM127 TPD52L2 NFIX ZNF148 ZDHHC13 ASB1 PRR13 PSAP PTPRCAP PADI2 TSEN15 ILKAP ZNF518B QTRT1 COPE PGD ARHGAP25 SRP72 ZNF398 PIK3R5 TAF12 TRAPPC6B KLHL25 PTCD3 VPS25 LRATD2 SPTAN1 TP53 SCRIB ZWINT RHOG DYNLT1 XBP1 WWP2 RNF113A HRH2 ZNF512B MMP9 THEMIS NIPBL KCNA3 MPHOSPH9 MDN1 CFLAR STARD3NL STAT2 PLEKHM2 TMED5 IL6R PRKACA MIDN CEP83 LEO1 HTT GMFG PTPRE RPL6 EXOSC7 CCPG1 MAP3K5 SP1 PHF13 FAM50B MTUS1 HMGCR ZBTB7B DUT LANCL1 POLD1 IRAK3 MIER3 ZRANB2 SH3BGRL3 SDF4 MRPS16 QRSL1 PAIP2B CASP8AP2 NCF4 RAD21 NUMB CA11 TBL3 MGAM SPI1 CEP290 ARL1 SGSM3 RBM10 S1PR5 SACS PBX2 RRM2B EIF2D CARMIL2 GREB1 BCL10 WSB2 PITPNM1 LIX1L ACKR3 SURF4 NMT1 PGGT1B SCAF8 SP3 MBP MAN1A2 SELENOH ATP6V1A PLCG1 GSK3A RNF130 RBM47 DIMT1 OS9 MTF1 FCRL3 TSSC4 HSP90AB1 FRRS1 TSEN34 NEDD9 ZDBF2 RNPC3 PHF12 MPPE1 SPRED1 RPS15 PRAF2 PDGFD SLC39A8 DCAF15 H4C14 SIGIRR OGFR MAP3K3 CCDC39 UTRN NEK7 PRPF19 OLIG1 POLR2E ARPC1A SOS2 ZNF274 ULK1 USP5 DOCK5 COQ10B RUNX3 RHOA LY9 IL18 TMEM181 SLFN5 KIF2A RINL POGK EIF2B4 FCRLA SMAD7 GNAI3 SLC1A7 RPS8 PLEK MTMR6 SCAF1 DHFR RAD51B EIF3J FBXO11 UBA1 SPG21 RFC4 ZNF646 ZNF594 NRM SAXO6 KCNE3 CLNS1A UBA3 TRAFD1 NFIL3 PPP1R13L BAZ2A LEF1 SCAF11 CYP2D7 DDX50 FBXO31 LIPN SLC16A5 GABARAPL2 PSIP1 MBOAT7 CASC3 ZNF507 SUV39H2 RALGAPA2 SMCHD1 PFDN1 ITPRIP MRPL22 TMEM45A FOXN3 ZNF664 PPP3R1 MYH7B DNAJC10 QTGAL CDK8 H3C4 OTUD5 SLC22A4 SLC30A7 ITGB3BP SAMD3 NHLRC3 STAT5B SMPD3 TIPE2 PAX5 HMGB2 UST MTRR PLXDC2 SPACA6 LUC7L3 MYO6 FOLR3 RAB5B TMEM120A DDHD1 RGS10 TNFRSF1A SIT1 ATP6AP1 PDRG1 OSGIN2 MCM6 BUB3 MLKL GSTM3 DOK3 RPL7 ZCCHC3 SCAMP4 RNPEPL1 MRPS18A LDOC1 BANP CDC73 PTCD2 TP53BP2 RHOBTB3 ZNF438 SCOC TCEAL3 SNX5 SRGN LRIG1 GMIP FAR1 PLAGL1 PSEN1 SSB DGLUCY SSRP1 HIC2 DZIP3 SETD7 GATAD2A RPL21 DPF2 GSTP1 USP32 PLEKHA1 PRICKLE1 VPS13A TASOR2 SUPT16H SNRPC TMSB10 SLC25A44 TMCO1 KCTD3 TAB3 NOLC1 IPO8 RPL13A PARP4 KIF1C PPP2R1B UBE2O CCDC6 ZBTB33 SSX2IP IPO5 MTX3 TAF1 FARSA CELF2 YPEL3 UBTD1 DCK CCNK SLAMF6 BMS1 YTHDF3 MAFB GSTCD PIN1 DAPK2 ZNF136 CDK2AP2 ZC3H6 FAM133B NAA25 LYN MAEA PSMD13 SLFN13 PCIF1 GPR141 ZNF92 TRIM59 KIF5B GNPNAT1 MARK2 RAP1A LGALSL KAT8 PTX3 SNRPD3 BRMS1 TTC16 NCOA2 LATS1 GIMAP6 LEMD2 USP3 RPL28 TTC19 ATM TBC1D10B SEC16A ZNF827 CHFR FAM3C COX10 MRTFB CCT2 RPL17 PFDN5 PPM1D HNRNPA3 MTFMT G6PD MNDA RORA JPT1 NAA50 IPO11 RNH1 SNX15 KLHL21 PLEKHM1 NEMP1 IL7R TMEM121B SNX4 NSUN6 USP9Y XRCC5 LASP1 GALNT3 TMEM179B RPN2 CD96 ENOPH1 PCNX3 COXFA4 DDB1 PTK2 KLHL36 ZNHIT1 GCA TIMM13 TLE1 KANSL2 WIPF2 KIAA2013 THOC2 STAT3 MC1R SREBF2 SAMTOR YTHDF1 TCIRG1 CASS4 SLC38A9 FBXW5 MYH9 FZD2 POLR2C VPS37B ATP6V0E1 SLC35F2 STT3B ERCC1 NHP2 LPCAT2 SNAPC5 NDUFB7 MORC2 SNRPB2 TAOK2 TRIM38 TRAPPC8 POLB SYNCRIP SRPRA KDM4B KBTBD2 NAA60 BPNT1 PRKCD CAP1 KDM3B NACA ZBTB44 SYNJ1 EXOSC4 MYO5A LDHB PA2G4 MAPK1 SDAD1 SNX33 TENT4A MYEF2 SLU7 UBL7 RPUSD4 TPRG1L RAB5IF CNBP FOSL2 DYNLL2 PPP1R2 MPP1 TAF6 PRPS1 VPS4B RBCK1 WDR20 SLC25A26 SRSF1 UBE2W PCMTD1 PARP12 PSMA1 TMEM131 SIGLEC1 CA4 METAP2 TCP11L2 PSMC5 LANCL2 MAP4K3 FZD6 RBM14 DDIT3 LRCH4 GPSM3 OGFOD1 SLC38A5 DGKZ SLAMF7 PIGT FMNL1 ADGRE3 FPR1 ITPR3 RPS6KA1 PBX4 ZDHHC18 ATOSB PDE5A LRTOMT FOXO3 NUP210 PSME2 RPL9 SAT1 FRAT1 ZBTB7A RALY USP19 CUL5 FOXO4 MLXIP PNPLA7 LRCH1 CDH26 UBE3C USPL1 TNFRSF1B IAH1 SELP MATR3 LAMTOR3 ARHGAP30 FES ZMYM1 MRPL17 KLRC4-KLRK1 OXCT1 PDZD4 RPL39 ANKMY2 NFKB2 MRPL54 BRMS1L PITPNC1 NDUFV2 EID1 ARHGEF5 GNAI2 H3-3B MCM7 SNAP23 MKS1 DDB2 MS4A7 ZMYM5 SS18L2 ST6GAL1 ATAD5 ZNF619 MBD2 TPPP SLC25A38 SSBP4 ILF3 POT1 CXCR5 DDX54 PLIN3 SETD1B PDE3B UBXN11 CIRSR CHST11 MRPL3 DUSP12 PTPDC1 NAP1L4 MDH1 P4HA1 MGST1 PRR5L PSMD5 MTR RAB7A MIEF1 TSC22D4 NSMCE2 ARPC1B NUAK2 FBXO4 SNX10 AREL1 MRPS2 MUL1 PLEKHG3 RPL29 PSMC1 LAGE3 CLIC1 IFNGR2 CSNK1D WDFY1 CSF2RB RPL38 NUS1 ABRAXAS2 MDC1 TRAM1 NFATC2

Column: 41598_2017_15221_MOESM6_ESM.xlsx-GlattOut-Unnamed_37
Caption: The constructed network contained 21**5**  Supplementary Table 5
Genes (1960): RASSF3 ZNFX1 PYCARD MANSC1 TRPC4AP BCKDK UBE4B RHOA CANT1 ZNF106 OSGIN1 FKTN METTL13 MED31 USP19 PHB2 RPS15 TALDO1 UBTD1 PNKD PNMA3 CFAP58 CCPG1 QSOX1 ZNF678 EMG1 RPL11 PELI1 TTC16 GMNN ILF3 ENPP4 ZNF337 IL23A CCDC127 PRPF40A ELP3 CEP20 FRY PIK3C3 FBXW8 FRYL LDOC1 S1PR1 SCAF11 SIGLEC10 GORASP2 DMTF1 SLC22A4 PDE4A PRKACA VSIR HKDC1 RAB11FIP1 PBX2 KDSR TFRC NAE1 IFT54 MID1IP1 PSMC3 CHD1L GNAI3 MAPK11 ARL4C RXRA TSG101 CELF2 NOL7 MAT2B PCMT1 SSBP1 NDUFB10 NDUFS7 S1PR4 UCK1 TBC1D10B SMARCA5 HPS4 TRAPPC11 TMEM156 PAFAH1B3 DDX18 CPAP TWF2 THRA ITPRID2 TMEM161B SLC15A3 DCAF13 ZNF76 LONP2 HGS TNFRSF25 KAT6B POP1 EXOC3 NKRF FCER2 RAD50 CLTC MTHFD1 KLHL12 SMAD7 RGS19 BRI3 PRKX UBIAD1 BAZ1A USP20 PIGP CAB39 USP7 USP9Y ST6GAL1 SLC44A1 TFCP2 ISCU PGAP2 RPL32 IL11RA PEA15 WAS RTL6 SAMD8 FARS2 TBC1D15 MSH6 RPN2 SP1 MEX3C BTN2A1 ERGIC2 CSNK1D TRIM24 LRRC57 UFM1 PTPRA ORM1 SLC25A44 NSUN6 KLHDC8B KCNQ5 SHOC2 CDA MTX3 PSMB8 COX18 OLIG2 NOTCH1 PIGA OSTF1 CCDC91 CCL28 ZC3H11A POLR2D CYP4V2 RMP64 RPL10A RIOK3 BCL6 RUNX3 RRS1 TRAF1 ZNF512B B3GNT5 IQSEC1 TTC31 C8orf33 PSMD13 NOP58 ARPC4 ZNF747 PTCRA ATP6V0D1 RAD23A LANCL1 P2RX5 ZNF358 RALB TBPL1 RAB8A PIBF1 DTX2 MIA2 HAPLN3 SRSF8 MED4 SENP7 CLCN4 SKP1 KLF7 EHBP1L1 ZNF746 TANK RTN3 LAX1 RPS3 BNIP2 NFIL3 REPS2 MLH1 SDAD1 RPL21 STUB1 TPP2 NXT2 RBM28 WDR82 EXT1 ZNF302 TNIK POLR1E ZBED4 DNAJC4 PCM1 LSM2 MRPL10 CCDC25 RBX1 PLCG1 ZNF572 PAK1 IPO7 ZDHHC18 CDC50A MXD3 TIMP2 PPA1 GNL2 RPS21 DMAP1 FOLR3 DMAC2L SCAMP2 THYN1 KDM4B PFKL NOL10 INMT SYNCRIP PCNX2 LSMEM1 TTF1 RANBP6 TRIM23 GNA15 PLA2G7 ZNF487 HNRNPA1 BANP TMCO4 RPS6KA5 EIF2B1 PLEKHG3 P4HTM SH3BP5L HINT3 RPS6KA1 VAT1 CDK14 TAF12 MARF1 ERCC4 RLF PDGFRB MSRA HSF2 PPP3CA SF3B3 COG6 RRP8 MTA1 ZNF862 MOB3A MAF CCDC9 TBC1D9 LYSMD1 PRKAR1A HECW2 FEZ2 STXBP2 ZNF445 ZNF709 CPEB4 PHLDB2 KDM3A FXR2 ZNF426 RFC1 ZNF428 IQGAP1 ZNF618 SLFN13 GOPC DBF4 PTPRE RBM5 ZNF25 CBLB SDHA TMEM67 GTPBP4 OTUD5 TGM3 PNPLA8 METTL2A OGFR MALT1 TP53I13 DNAJB2 BBC3 PKD1 EML3 LATS2 STRN4 ELMO1 SMAP2 P2RY13 MINDY1 SIPA1L3 PDLIM5 YTHDC1 GNPDA2 SPECC1L PLK3 XPO4 TMEM181 MTX2 OAZ2 LOXL3 C9orf78 SULT1B1 FCGR2A NAA20 DNPEP INPPL1 TNPO2 LRRC4 CEP63 BNIP3L ESYT1 DAPP1 ZRANB2 MVP ENOX2 GIT2 TRPM6 TXNDC17 MAP1S TMEM43 SP2 EGLN1 PLEKHF1 STAT4 NR3C2 RPL13A PRDX4 SFPQ SPATA13 DPH5 LRIG1 SNTB2 ERGIC1 SLC25A38 PPP1R3B PRSS23 PAN3 PRKACB PRRC2C KLF5 WDR83OS MIER1 SIGLEC9 SGSM3 GGA2 UTRN VAMP2 DHRS9 PPP1R12C NUP58 PREX1 MARS2 JKAMP RAP2A C5AR1 LAMP2 ZNF800 NT5C E2F4 RAB35 TAOK2 SNX13 RGL2 UBA3 TREML2 RAB33B TBCC SNX11 TNRC18 SUPT16H IER3IP1 PRRC2B SAMTOR NCF2 SERAC1 ARL11 NAIP DNAAF11 TAF6L MTA3 SRSF3 FBXO38 PAQR8 DYNLT1 INTS3 UEVLD FAM135A GABARAPL2 SSBP4 CIAO3 XPO1 RPL3 STXBP3 STS NDUFAF4 PRRT3 ZDHHC7 PTBP1 PYGL PAX5 GPC2 TBX21 UBN1 RPL37A GATA1 G6PD FXN VPS45 BBS9 CSF3R NCOA7 IDO1 NUCKS1 ELL MX2 DUSP22 VPS4B ELP4 TRIM7 TMEM214 KIF21A MEGF8 RNF185 FBXO5 RAB11A MRPL48 TTC3 NMUR1 IGF2R CBX1 MKRN1 RPL9 SPOPL ADGRE1 ZNF12 NCF4 GTF2H3 CHPF2 SIGLEC14 MGAT1 IL1B SRP68 TOPORS HIPK3 TMEM127 NEURL4 GCA VPS52 VIRMA GZMA KLRG1 PHPT1 PSIP1 MLLT6 POFUT4 STAM2 LMNB2 PRKCD NIT2 NHERF1 SRSF1 TUT7 RAPGEF6 DNHD1 TLR2 HACD3 TMEM109 ABRAXAS1 IMMT TPRG1L RFX1 CASC3 RAB7A FASTKD2 POLR1C ZNF461 TBC1D5 POLK TMEM59 FRRS1 CDKN2AIP TMEM167A CD3D TAB3 PRRC1 ZNF133 SEC61A1 SUCLA2 SLC35C1 ENTPD5 DHCR7 FLOT1 DPH7 NUP214 PELI2 FBL GOLGB1 ZFTA OLA1 PPP6C DCUN1D3 OAS2 EIF1AY PPOX IL6R ITFG2 WASHC5 CDIN1 R3HDM4 POLR2E PTGDR IFFO2 CYP2U1 USP32 POFUT1 NBR1 PGLS GOLPH3L WDTC1 KIZ ATG14 RPL7A EIF5B SPAG5 PROSER1 SSBP3 NOB1 CILK1 PINK1 LSM5 PDE4D RNF149 MCMBP BAZ2B CREBL2 MCPH1 HHEX PPP1R10 CD2AP PGAM5 LYRM7 CUL3 STAT6 TLK1 GTPBP8 NFATC3 PPP1R12A NIBAN1 LYAR GLIPR2 TRIP12 SSB MGA CRLF3 CHD9 SPICE1 LTV1 N4BP1 HIVEP1 USP47 XAF1 PRADC1 METTL25B PIGW RAB5A GK MMS22L MIF PNPLA2 SELENON MOB1A XPA RPL36 SNRPN LY96 WDR1 ZWINT ZNF148 RASA2 GATAD2A ZFYVE16 ATP6V1B2 MCCC2 PGD RUVBL1 RPS27A MLF2 TG PRELID1 NUAK2 PPP1R16B UBQLN1 SDR42E1 RUVBL2 PSMB7 SMARCAD1 MARK2 RAB1A PITRM1 NUMB LMF2 RANBP2 REV1 FBRS MTMR10 NR2C1 RNH1 RABEP1 FANCC BCCIP TRIM26 UBE3A KPNA3 RPL31 PPP3CC HAL HNRNPA3 KIF22 RAB20 COPE NFKB2 MYL6 DNAJC19 B9D2 OSBPL1A SF1 ITPRIP ERG28 SUMO1 RHPN1 COMMD7 GOSR2 RPL30 LAS1L ARHGEF11 SRSF11 STK40 VIM PLIN3 SHMT1 RPS27 RPL4 EIF2B5 EHMT2 HOOK3 PRR11 SERP1 RMND5A LAPTM4A MOSPD2 PGRMC1 MANEAL DDX19B MCM8 ZNF222 COX10 TIMM13 UBE2L6 CXCL16 KAT6A RPLP0 RALGDS SETD1A ZNF280B ZNF792 NFATC2 BDH2 SUMO2 WDR89 SLC39A14 RLIG1 PATL2 DZIP3 TAPBP PFKFB4 TRIM37 CAMK4 RPL35 NR1D2 EPHB4 DCTN4 SP110 ENO2 TNFRSF10A PTBP3 IL4I1 TDG P4HA1 PARP1 ARMC1 KPNA4 NOL11 SLC43A2 PPM1A SLC1A5 BCL2A1 RNF130 PIK3R5 PHIP SPATS2L DYRK2 RAB5B MXD1 WDR18 LAMP1 MITD1 TOR1AIP1 NDEL1 NRBP2 TCEANC2 UBL4A GPHRA MRPS7 MRPS18A CERT1 MRPL36 DNAJA3 LYRM4 GMIP BIN3 RPS13 ZNF322 MED25 ZNF385A NRBF2 FLAD1 LIPN F11R PARP15 TET2 HIC2 RAB5C SNX33 NARS2 SETD1B ITGA5 HDDC2 RAB3D RAF1 KLF2 FCRL1 NAT10 ITGAX PNPLA6 TMEM135 TSC22D4 SH3GL1 S100A9 PHLPP2 RORA SPN ARHGAP45 ZER1 SLC39A1 NUBP2 COX6C PDE4C RHEB RAC1 IFT52 ZNF136 DNAJC27 SELENOI TM9SF2 TREML1 STXBP5 TNFSF10 SOCS5 CRK MED24 ATP6V0B KCNE3 SPI1 TBC1D32 PSEN1 MAP2K3 ZNF24 U2SURP RAB39B ZNF438 GK5 ZC3H13 ANKRD13D TSHZ2 KDM4C FLOT2 MIER3 BPNT1 SPOUT1 DHX15 NDST1 STRBP XPOT GRIPAP1 PSMG3 P2RY14 TXN MED1 PTPRM SCAF1 LANCL2 RSL1D1 PRDM8 GGT7 ETS1 SNX10 NEDD9 ZEB1 DNAAF10 EIF3D GADD45A PRIMPOL SYF2 UNC119 MED13 PALS1 DRG2 STMN1 RPS19 ZNF208 PAN2 HOOK1 PAFAH2 TOP3B INTS2 BECN1 MAEA TONSL U2AF2 IKZF4 NAA25 RIOX1 CENPB TRAF7 CFAP298 SNRPB2 ELK4 POMP UHMK1 CROT PRR12 IFNAR2 UNC13D PEX10 DRC2 TBL3 RBM3 XRN1 GRB2 FAM91A1 NDUFV1 WSB1 UQCRC1 SSRP1 CREB5 METTL5 CLCC1 RAB29 SRF PRPF19 RNF10 LY9 SURF6 SCNN1D CDKN2D RB1CC1 TAF4B PTP4A1 RHD NADK NUFIP1 ZNF594 SAV1 FTSJ1 HAUS6 PLXNC1 DOCK5 OPTN DCTD DOK3 ECI2 MIDN ZMYND11 UGP2 PXMP4 NPM1 CAMK2G LTBR IFNGR2 NIFK GIMAP7 CWC25 FUNDC2 MRPS12 SEMA4B GAB2 MAN2B2 MTMR6 CYB5R4 PSMB3 ZC3H3 CSF2RB KCNE1 NFS1 NUCLEOLIN ZNHIT1 KLRC1 TJAP1 OCIAD2 HCST CNOT3 LRCH4 ASF1A JAGN1 ZNF510 ZNF737 GAS7 CUEDC1 YME1L1 CFAP44 G6PC3 UBE2B MTRES1 IL10RB SIRT2 CTDSP1 TMCO1 IP6K1 RAB11B SSR4 PPIH THOC1 AZIN1 RNF111 SMARCA4 SLC31A2 SERPINB1 SPNS1 ZBTB47 VASP CPPED1 TNIP1 PCBP1 OSBPL2 CREBZF TFE3 SPTBN1 HDHD3 JADE1 DIP2B LSM10 PLAA ARHGEF9 UBA5 FBXO21 DPF2 CARD11 OSBPL11 CCAR1 QRSL1 C1RL NAGK TMX1 TSPAN33 PIM1 DET1 PPAT YEATS4 RPL23A COX11 RRP1B ZNF22 NDUFB2 ID2 RASGRP4 MYL12B WHAMM TMEM86B NDUFB7 ZKSCAN1 RPL15 SLC2A3 DDX56 GNB2 PDCL3 ZMAT2 RPL6 CDKAL1 PIP4P2 PLAAT4 NUFIP2 ZBTB33 DNMT1 RPS20 CREBBP MAML1 NIBAN2 HSD17B11 TKT IRAG1 SLC12A6 NAGA CEBPB RNPC3 UBE2E1 OXR1 GNG7 MYO9A TCEAL1 SDF4 IARS1 KMT2A PRKAA1 ELOVL5 ZNF35 CAPZA2 KCND1 IL27RA JAZF1 SUPT4H1 STOML2 PMVK ARRB2 SH3BGRL2 TDRD9 AIRIM CYBB RNF125 IL1RN LRP1 THAP9 MAP3K4 ZNF285 DHRS7 APAF1 RNF146 RUFY2 SLC25A5 NDUFAF1 NAB1 MSN DLST TMEM94 RNF145 IFT20 SEMA7A SUV39H1 PHF12 MRPS28 DDX1 CTC1 ZAP70 PAPOLA PCDH9 REM2 HNRNPR NCAPD3 GOLGA2 EIF4E2 IMPDH2 KDM5C CTU2 LBH RFC4 TRIM38 STT3B RP2 ZNF808 TNKS2 SBNO2 TRIM27 KMT2E ORAI2 PLEKHG1 NOC2L MATR3 KLRF1 SMG5 SBNO1 DENND10 LRFN1 EXT2 LTB4R MSL2 MBNL3 POLR2L SENP1 S1PR3 NUP210 ZNF831 TMEM167B ZNF10 KIF5B GTF3A TASL PIGL METRNL IPMK INO80 MRPS23 RNF181 UPF1 RBMX2 PSMD14 MBOAT7 TRIT1 ZXDB GPSM3 PPP2R2B GPR160 NUS1 PSMA1 TMEM219 GLA DAZAP2 RAPGEF1 CTBP2 EBAG9 RFC3 SAMHD1 ATG9A MNDA BID FCRLA HNRNPK SLC25A4 MRPS34 PILRA NFYA TMEM160 CSTF2 NUBP1 HSPA9 TSHZ1 DPH2 GPR183 USP5 STK25 TASOR ZNF624 TMEM97 PHC2 MED30 FYCO1 REXO1 SLAMF6 PYHIN1 RHBDF2 STAMBP KDM3B PLAUR MIMS1 EPB41L3 XKR8 CRTC2 MBP LAMTOR3 REST SMPD3 DGLUCY DYRK1A DCAF1 TRAF3IP2 CRIPT SELENOT ZNF135 RAN ATOSB CYB561A3 ZNF81 FCGRT PLEKHO1 CXCR5 RNASE2 UBA2 FBXL6 WDR26 CDC5L GPS2 PIP5K1C TMEM267 TMC6 STAT1 NFX1 RBBP4 SIGIRR HGH1 PHF10 ARAP1 IRAG2 ELF2 PKN2 TSN RPS4X PDXK SLC35E2B YWHAG MZT2B SLC29A1 DOCK11 TWF1 CHUK SH3GLB1 PLXNA3 SH2B1 G3BP1 STX10 LPGAT1 POLD2 SLU7 CMTM6 SIRPA LETM1 ZCRB1 LASP1 PGS1 PIGY OSCAR CPEB2 MAP1LC3A RAD21 SH3BP2 FASTKD1 MSL1 AREL1 FKBP1A FBXO31 MRPL3 VPS13D GPR174 KIAA0232 TMX3 DDX21 SEC24C HIP1 PRMT9 MORF4L1 HCK RPL36A TSPYL2 PCF11 PPIA CCDC51 MRPL58 DDX3X SNRPG LY6G6F RIPOR2 SLC38A5 TRAF5 CHMP3 IFNAR1 TTC14 GPR27 STX11 RPS4Y1 HEATR1 ABRAXAS2 GLOD4 SPEN LYN WWP2 SHISA5 FAM8A1 HNRNPDL TPM1 TOR3A TSPAN2 NCOR2 UPF2 NGLY1 KPNA5 SMNDC1 MAPK3 MDM2 PDPK1 DECR1 TMED1 DHX30 MLLT3 H3-3B GPS1 TMTC3 PAXX UAP1 PACSIN2 TRAPPC2L WDCP CTDSP2 E2F3 NDUFB6 MPZ MAPRE1 EVL ZNF710 PAIP2 VAC14 GNAZ BTNL8 NFKBIA GOLGA5 C1GALT1C1 LIMS2 MEGF9 TFEC EIF2AK3 HADHB HEMK1 NEK7 MTNAP1 NHS ROCK1 VAMP8 CEP85 TRPV1 IFRD1 MDN1 CBL FOXO3 C19orf12 RNF169 SUCLG2 SF3A2 ETAA1 FUBP1 KRCC1 PPWD1 EXOSC9 THOC2 HSF1 GHITM INKA2 RGS14 MTMR3 MED21 TBC1D10C PTPN6 STX3 VPS54 SUMO3 GRSF1 DCTN5 CNST MRPL24 LARGE1 MBD2 LRRN3 CTSZ RGS1 YTHDF3 TNFRSF10C MAPK1 EIF4A2 SPTLC1 RASSF7 RPL7 RASGRP1 PLEKHO2 MTR SOCS6 GATC TOP2B PGM2 WDFY3 WBP11 SYNJ2 CALM2 GNAI2 PRPF39 PAPSS1 MRPS25 SACS CHMP2A RNF135 VPS26A PDK2 S1PR5 RPL29 SLC19A1 MLXIPL TOMM70 WASF2 SECISBP2L ETV6 GNRH1 NECAB3 POLR2G KMT5B TSPAN10 TBL1X IDS ELAC2 HCAR2 DDX24 RNF220 RAP1GAP2 SLAMF8 XAB2 FGD3 SLK TPGS1 KIFAP3 MAP2K7 WDR48 SNX3 TOR1AIP2 MRPL4 NIF3L1 MFSD8 MICOS13 ZNF512 SEC14L1 LILRB4 WDR27 PPP6R1 EPS15L1 TLE4 RNF24 NPLOC4 LPXN HBP1 TMEM91 YDJC TMX4 TMEM220 UBA1 PIK3R1 SCARB2 ASPRV1 MRM3 DNAJC16 CNTROB FMNL1 MAP3K3 GP1BB TERF2IP GEMIN4 ATXN7L3B NOLC1 RETREG2 SEC24A GAPDH ZCCHC14 IDH3G NADK2 DDX47 UBAP1 LRP10 FPR2 CYRIB FCGBP SLC71A1 PSME3 WDR54 SUMF1 ERO1A NBPF15 GDI1 SLC9A1 RECK ICAM3 TRIM22 KAZN PIK3CD FGD4 SULT1A1 PSMD1 IFRD2 IL17RA DROSHA SETD7 TRPT1 MPI TMEM60 TRPM2 RCOR1 GSK3B NUP188 CLIC1 TTC21B RTP4 FAM120A SCP2 ARMC7 VSIG10 RPAP3 TCF7 GSTCD ERF TRAT1 PPM1B SOS2 RPL5 NAA10 CAND1 EPRS1 TMEM120A PHF2 CMIP KDM5D SPAG9 KIF11 C11orf58 MDH1 TRAPPC2 IPCEF1 MICAL1 LBR ARID3B SP3 PDCD11 RPS12 TADA1 MCTP1 ZFP62 CCAR2 CMTR2 MBD6 PANK3 SUSD6 WDR41 LINGO3 PAM ZNF248 RIF1 SINHCAF NACC1 CXCR2 SCYL2 MTIF3 ITGB3BP ID3 ZNF707 ITK MYCL MYL12A RHOG ATP6V1A NATD1 PXN EI24 YWHAH PDZD11 WIPF2 DIS3L CR1 NOP2 SUCLG1 KIAA0040 HABP4 NUP98 TRMT112 ARAP3 CARNMT1 MAP1LC3B2 TMEM33 STING1 ULK3 SLC27A3 GNPAT PHF20L1 SLC2A4RG CCT2 RANBP1 JUNB DHX35 INTS4 PTAFR PCIF1 FAR1 ZNF225 LRRC1 TBC1D20 NDUFS8 CAPRIN2 RBPJ MOGS PLPP5 EML5 SLC16A3 DEDD ZNF786 TMEM71 SAMD4B USP49 KIAA1191 LCK PDLIM7 ZNF414 GPAA1 ZNF318 EIF5 DDIT3 EP300 RFXANK RASA3 ZHX1 RAB10 MAP2K4 SGSM1 CYTH2 CLOCK NEK1 MAST3 RAB8B STAT5B PSMD11 CARMIL2 SLTM PDE5A SIPA1 PLXND1 NHSL2 HNRNPH1 NFAM1 HCLS1 HDAC6 RAP1A TLR7 CCDC14 ZNF91 YPEL5 SOD1 TSEN54 DNM2 CBX5 PPM1D TRIM21 CKAP5 NIPBL SLC43A3 ZNF432 ZBTB6 NCOA1 BCL3 ARID3A RIC8A SGF29 PTCH1 KLHL21 STBD1 GNGT2 NDUFB5 ZFAND3 TAP1 PGK1 MINPP1 NPEPPS TET3 PEX1 PEBP1 TMEM229B NCBP2 GNAQ CMPK1 PSMC1 KIAA0930 PRDX6 LIX1L TRIM4 LY6E KRI1 SERBP1 MRPS35 TRIOBP POC5 FAM53C NIN TCEA1 TSEN15 CCDC66 C3orf62 TNPO1 NRIP2 RNF5 CARD8 DHRS12 WDFY1 KLF12 MGST2 TBK1 ZNF592 NKIRAS2 KCTD12 TSEN34 MRPL34 GABPA TECPR1 DFFA CASP9 FOXN2 TCIRG1 TRIM44 RHOB CHIC1 PLEKHA1 PRRC2A BRAP LRRFIP1 TRPM7 EID1 GBGT1 ELP1 HIGD1A DOHH LAMTOR1 KDM6B LRRFIP2 ZNF146 PLEKHM1 RAB28 TLE3 SOCS4 DYSF BRD9 MTSS1 NUP37 MTF1 ULK1 HPCAL1 EIF4EBP2 PCK2 RBM42 FLI1 SLCO3A1 ZCCHC9 RPL23 TRAPPC14 HEMK2 DLG1 MFSD2A RICTOR QDPR MS4A1 TMEM126B OS9 ZBTB24 SDCBP TMED7 NAPRT CLEC7A PFKFB2 BLTP3B TOP1 H1-2 PPP1R15A HACL2 DEXI SERF2 TACO1 ZBTB4 DLG3 PTEN XPO6 GFER HNRNPM KIF20B PSMC2 PTPN18 RREB1 COP1 RPS8 BRD4 DCP1B RPL39 ZNF396 UBFD1 NIPA1 SORL1 ZBTB34 VPS28 ZBTB48 GOLGA7B RPS2 DHX34 KDM1B LGALS9 GLTP NDUFA11 KIF13A CKAP4 UBE2R2 DPYD COQ10A PEPD WDR43 TMC8 PLEKHG4 FAM120C POM121 SLC12A9 STAT5A TLR8 FLII LRTOMT YIPF3 SPSB3 BMS1 IL1RAP UQCRH USP34 HEATR5B MYO9B TMED10 STAG2 CSTF3 MAP3K8 PTPN4 CHST11 NRBP1 ZNF691 TNFRSF1B NBEAL2 SUPT7L MRPL1 PHACTR4 ATR GPBP1L1 SAP18 RPL18A SRSF2 MACROH2A1 PSMA2 SIGLEC1 TLR1 PCNX1 PPP4C RFTN1 ZNF550 ZNF621 PTP4A2 RAD23B YWHAB HECA RGS6 ZFP3 ATG3 IMPDH1 YWHAQ ZNF518A SELPLG GPD1L ATOX1 NAA15 RERE FHDC1 PRPS1 RNF40 RFC5 IL18RAP EXD1 FBXL3 RAMAC SH2D1A COMMD4 TGFB1 CYP20A1 RAB31 VAMP7 RABIF GORAB PACS2 FAM114A1 CUL5 TXN2 RPS27L HMGB2 LMAN2 PSENEN ZNF267 FCMR MKNK2 SOD2 UBXN7 RB1 CRYZ EPHB1 SCRN1 PCBP2 PRKD2 SGSH CHD6 KLRD1 CDC42EP2 ARHGAP27 PKIA THOC6 TMF1 LIMD2 STAT3 SMG7 LUC7L2 VWF DEDD2 TM9SF3 THAP12 UBE2W USP37 ASAH1 IFNGR1 GRK5 PPP3R1 TAB2 NCLN MSH2 PPP1R12B PIKFYVE PTCD3 SAMD10 EIF4E3 COPS8 CD58 PHF20 DFFB TMIGD2 BSG CHIC2 MYO1F GRINA UGDH USP33 ZKSCAN3 KIF1B OXCT1 ZBTB25 TXNL4A NLRC3 DAPK2
